Paper: PMC8688437
Source: Rummagene, which extracts columns of genes from supplementary tables. Genes are given as human symbols even where the study used another organism, and not in the table's order.

Column: 41419_2021_4387_MOESM3_ESM.xlsx-Sheet1-Table_S2_Top10_genes_associated_with_PC_survival
Caption: analysis based on TCGA [44] and GTEx [45, 46] data integrated in GEPIA (Table **S2**)  Table S2
Genes (7): KCNC1 MMP28 PPEF2 PLAAT3 ANXA8 MYEOV EFR3B
